Paper: PMC10264161
Gene lists read by software from the paper's tables and supplementary files (Rummagene). Names were converted to human gene symbols, whatever the organism studied; row order is not kept.

Column: main.pdf-0-Unnamed_1
Genes (11): ACE2, ADAM17, CLTRN, CXCR6, IFITM3, IFNAR2, IL12A, LZTFL1, MBL2, NOTCH4, TMPRSS2

Column: main.pdf-3-SNP_rsID; main.nxml--Gene_Symbol
Caption: was significantly associated with hospitalization. A summary of all significant associations is provided in **Table 3**  SNPs with statistically significant associations (p < 0.05)ACE2RAVER1TMEM27NOTCH4OAS3
Genes (5): ACE2, CLTRN, NOTCH4, OAS3, RAVER1
